Paper: PMC7137415
Gene lists read by software from the paper's tables and supplementary files (Rummagene). Names were converted to human gene symbols, whatever the organism studied; row order is not kept.

Column: 13075_2020_Article_2160.nxml--Gene
Caption: five PCAs, we identified the genes with the largest component loadings in PC2 and PC**3**  Highest magnitude component loadings from PCA (PC2, PC3) for JDM/MSA subgroups versus other conditionsPC2CXCL10GBP1IFI27LAMP3SIGLEC1SOCS1
Genes (6): SIGLEC1, SOCS1, IFI27, CXCL10, LAMP3, GBP1

Column: 13075_2020_2160_MOESM1_ESM.docx-2-Gene
Caption: JDM disease activity and damage core measures [27] (Additional file **1**)  Additional file 1: Table S1. Univariate Comparison of Parameters in JDM patients with High versus Low Interferon-Regulated Gene Score. Table S2. Clinical Features of JDM and myositis-specific autoantibody (MSA) groups, CANDLE, and SAVI. Table S3. Component loadings for Principal Component (PC) Analysis for PC1, PC2 and PC3 for JDM or myositis-specific autoantibody (MSA) subgroups of JDM, with autoinflammatory conditions and controls. Table S4. Treatment information. Figure S1. Peripheral blood interferon-regulated gene (IRG) scores in juvenile dermatomyositis (JDM) myositis-specific autoantibody (MSA) groups compared to monogenic autoinflammatory disease patients and healthy controls. Figure S2. PCA graph of Principal Component 2 and 3 scores with MSA-negative JDM group with other conditions. Figure S3. NF-κB ratio in JDM with elevated IRG-S and by MSA groups versus other conditions. Figure S4. IFNγ ratio in JDM with elevated IRG-S and by MSA groups versus other conditions
Genes (28): OAS2, IFI6, CXCL10, USP18, IFIT5, IFI44L, GBP1, IFIT2, HERC5, MX1, OASL, ISG15, OAS3, IFI27, SIGLEC1, IFIT1, SOCS1, OAS1, RTP4, HERC6, DDX60, LAMP3, RSAD2, SPATS2L, EPSTI1, LY6E, IFIT3, IFI44
